Paper: PMC4635618
Source: Rummagene, which extracts columns of genes from supplementary tables. Genes are given as human symbols even where the study used another organism, and not in the table's order.

Column: 13148_2015_Article_152.nxml--Gene
Caption: Figure **1**  MS-associated CpGs in CD8+ T cellsERGFTLDCAF4NCAPH2CDKN1CZNF462CBX7MIR492HPS1SASH1MYL3KCNG1DYDC2MEGF10SP5LMO3C1orf96SLC12A7MORN1IGF2BP1PLCB3ABCC4CREG2CDC42BPBUGT1A10TMEM125ARHGAP22DACH1OR8B12TMEM8CBAI1EIF2S1CRTAC1DHX36C19orf41DLGAP2TNXBPRDM8HEATR2WHSC2CAMTA1ALKKCNQ2SCTRRHEBLOC202181RRP9KRT75DGKEPLD5ZC3H14
Genes (49): SASH1, CREG2, DCAF4, SCTR, CDC42BPB, HPS1, MEGF10, ZC3H14, ZNF462, DACH1, DGKE, FTL, PRDM8, ALK, DNAAF5, DHX36, KRT75, KCNQ2, ARHGAP22, SLC12A7, DLGAP2, NELFA, IZUMO2, RHEB, MYMK, CDKN1C, SP5, ABCC4, CCSAP, EIF2S1, TMEM125, CBX7, CRTAC1, UGT1A10, TNXB, ADGRB1, ERG, CAMTA1, OR8B12, LMO3, NCAPH2, RRP9, PLCB3, PLD5, KCNG1, MYL3, DYDC2, IGF2BP1, MORN1
